Paper: PMC3168296
Gene lists read by software from the paper's tables and supplementary files (Rummagene). Names were converted to human gene symbols, whatever the organism studied; row order is not kept.

Column: JBB2011-368276.nxml--Sirtuin_class
Caption: peroxisome proliferation-activating receptor-(PPAR-) gamma coactivator-1α (PGC-1α) [88], and nuclear factor-κB (NF-κB) (Figure 3 and **Table 1**)  Transcription factors associated with sirtuinsSIRT1FOXO1FOXO3aSir2αSIRT2SIRT3SIRT5SIRT6
Genes (6): FOXO1, SIRT5, SIRT6, SIRT2, SIRT3, SIRT1
